Paper: PMC10776941
Gene lists read by software from the paper's tables and supplementary files (Rummagene). Names were converted to human gene symbols, whatever the organism studied; row order is not kept.

Column: main.nxml--Gene
Caption: detected shifts in selection pressure, which were TRPV5, TRPM3, TRPM5, TRPM8, MCOLN1, and PKD2L2 (**Tables 3**)  TRP genes that are significant in LRTS of PAML analysisTRPV5TRPM3TRPM5TRPM8MCOLN1PKD2L2
Genes (6): PKD2L2, TRPM3, TRPV5, TRPM8, MCOLN1, TRPM5

Column: mmc2.xlsx-TableS24-Table_S24_Gene_repertoire_of_CYP450_in_13_sauropsids_related_to_Figure_6; mmc2.xlsx-TableS25-Table_S25_Duplications_and_losses_of_CYP450_genes_in_13_sauropsids_related_to_Figure_6
Caption: Document S2. Tables S1‒S63
Genes (34): CYP11B1, CYP2W1, CYP51A1, CYP27A1, CYP7A1, CYP2C19, CYP26A1, CYP4B1, CYP20A1, CYP39A1, CYP46A1, CYP2J2, CYP26C1, CYP2U1, CYP4F22, CYP27C1, PTGIS, CYP19A1, CYP2F1, CYP1B1, CYP21A2, CYP26B1, CYP4V2, CYP2D6, CYP27B1, CYP17A1, CYP11A1, TBXAS1, CYP1A1, CYP2R1, CYP2A13, CYP7B1, CYP8B1, CYP24A1

Column: mmc2.xlsx-TableS26-Table_S26_Site-model_analysis_for_sauropsids_CYPs_related_to_Figure_6
Caption: Document S2. Tables S1‒S63
Genes (34): CYP39A1, CYP2W1, CYP3A4, CYP51A1, CYP24A1, CYP2C19, CYP11A1, CYP1A1, CYP27A1, CYP19A1, PTGIS, CYP27C1, CYP17A1, CYP26A1, CYP4V2, CYP11B1, CYP46A1, CYP7A1, CYP21A2, CYP4F22, CYP4B1, TBXAS1, CYP2F1, CYP20A1, CYP27B1, CYP26B1, CYP2D6, CYP1B1, CYP2R1, CYP26C1, CYP8B1, CYP2U1, CYP2J2, CYP7B1

Column: mmc2.xlsx-TableS28-Table_S28_Branch-site_model_analysis_for_sauropsids_CYPs_related_to_Figure_6
Caption: Document S2. Tables S1‒S63
Genes (27): CYP24A1, CYP27C1, CYP51A1, CYP27A1, CYP11A1, CYP19A1, CYP7A1, CYP27B1, CYP26A1, CYP2R1, CYP4F22, CYP3A4, CYP11B1, CYP46A1, CYP17A1, CYP7B1, CYP4V2, CYP20A1, PTGIS, CYP2F1, CYP1B1, CYP26B1, CYP8B1, CYP2U1, CYP2W1, CYP2J2, CYP26C1

Column: mmc2.xlsx-TableS62-Table_S62_P-value_of_LRTs_in_PAML_analysis_related_to_Figure_8; mmc2.xlsx-Table_S63-Table_S63_Q-value_of_LRTs_in_PAML_analysis_related_to_Figure_8
Caption: Document S2. Tables S1‒S63
Genes (27): TRPM2, TRPV5, TRPV4, TRPM8, TRPC4, PKDREJ, TRPM3, TRPM5, MCOLN3, TRPA1, TRPV3, TRPV1, TRPM1, TRPM7, PKD2L1, PKD1L2, TRPV2, TRPC6, MCOLN1, PKD2L2, TRPV6, TRPC1, PKD1, PKD2, TRPC3, TRPM4, MCOLN2
